Source: Rummagene, which extracts columns of genes from supplementary tables. Genes are given as human symbols even where the study used another organism, and not in the table's order.

Genes (24): RASSF1, AJUBA, ALDH1A1, YAP1, MT-ND6, TP73, BBC3, MT-ND4, RASSF5, BID, FADD, MT-ND1, ATG4B, CAPN2, MAX, BCL2, CASP9, CAPN1, GADD45B, CDH1, TP53, WWTR1, STK4, APAF1
Column: biomedicines-10-00788.nxml--Gene_Name
Caption: (Applied Biosystems, Foster City, CA, USA). The primers used for qRT-PCR are listed in **Table 1**  Sequences of primers used for qRT-PCR analysisND4ND6ND1ALDH1A1CIRC0087207 (CIRCALDH1A1)CIRC0065113CIRC0060475CIRC0049478AJUBAATG4BBBC3TP73WWTR1YAP1APAF1CAPN1CAPN2TP53TRNRSF10BTRNRSF10DBCL2MAXRASGF2RASSF1RASSF5STK4BIDCASP9FADDGADD45BCDH1tRNA(Leu(UUR))B2-microglobulin

Paper: PMC9027941
